Source: Rummagene, which extracts columns of genes from supplementary tables. Genes are given as human symbols even where the study used another organism, and not in the table's order.

Genes (6): COLEC10, COLEC11, COLEC12, FCN1, FCN2, FCN3
Column: fimmu-14-1328658.nxml--Protein
Caption: one by Gly-Gln, 30 in the neck domain and 118 in the CRD ( **Table 1**)  Genes encoding for human collectins and ficolins and corresponding proteinsMBL2COLEC10COLEC11COLEC12SFTPA1SFTPA2SFTPDFCN1FCN2FCN3

Paper: PMC10773719
